Gene lists read by software from the paper's tables and supplementary files (Rummagene). Names were converted to human gene symbols, whatever the organism studied; row order is not kept.

Genes (5): MYBPC3 MYH6 MYH7 PRKAG2 TNNT2
Column: ijmm-37-06-1511.nxml--Gene_symbol
Caption: and 3, and the PCR primers for the first generation sequencing are listed in **Table III**  PCR primers used for the validation of the gene sequence variantsMYH7PRKAG2MYBPC3MYH6TNNT2

Paper: PMC4867886
